Paper: PMC8627048
Gene lists read by software from the paper's tables and supplementary files (Rummagene). Names were converted to human gene symbols, whatever the organism studied; row order is not kept.

Column: 12938_2021_959_MOESM9_ESM.xlsx-A3SS-RTCA
Caption: pathway analysis. These are included in the Additional file 8: Table S7, Additional file **9**  Additional file 9: Table S8. Gene list of significant AS events for KEGG and GO analysis (validation cohort)
Genes (243): COPE, CTSC, IL15RA, PSPC1, TGM2, CCT7, ANAPC15, ANXA1, MAGED1, ANAPC5, BST2, PPP2R5D, SCAMP3, RPL15, DMAP1, SLC35A4, NSUN5, POLD2, SUPT7L, TANK, CIMAP1B, SLC35H1, MAGIX, RGL2, TGFBI, PPP1R42, IFI30, RACK1, TAP1, LLGL2, KCNN4, INO80B, ASNS, TBC1D3, SMOX, DDX39A, DEF8, C2, SHKBP1, CHGA, PRMT2, DENND3, ARL16, COPS5, PSMB6, CIRBP, FAM204A, KCNMA1, UPP1, NUP153, CXCL3, SELENOM, CD55, SART3, SULT1A4, RNF181, COQ8B, TMEM179B, PGM3, CD74, PIGO, TMED10, NOSIP, PEX5, NISCH, SERPINF1, MAGI1, CMC2, ANKRD37, RPL22L1, HSPB1, ZNF23, TXNDC15, RTEL1, TNK1, SCPEP1, EIPR1, AMY2B, STING1, TUBAL3, NFYC, SSR1, IMMT, AP5Z1, PFKFB3, POLG, PFDN5, COQ8A, PIH1D1, IDH3G, LST1, POLR2E, TM2D2, DQX1, CASP1, PIK3IP1, CCL28, TMEM63A, IMPDH1, PC, MED15, PCNP, DCAF11, FBXL15, PHPT1, MED17, HAT1, SEC63, SEC13, VWA1, ZC3H14, HTRA2, MIGA2, PLA2G2A, GMPPA, LUM, NCKAP1, CD276, MAP4, FKBP11, ARF3, NAXD, ICAM4, RASSF4, GOLGA8A, NAGPA, IP6K2, NR4A1, TRIQK, ZNF177, TKFC, TRAPPC2L, PON2, ADAM15, GBP1, CSNK1D, ATP5MC3, WARS1, ANXA4, CFB, ZNF559, KAZALD1, METAP1, LRTOMT, TMEM39A, PMM1, CLEC2B, CTNND1, PBXIP1, MLST8, HSH2D, SDCBP, WEE1, DDR1, IRF1, CD44, TNFRSF6B, PDXK, NCLN, HEPH, SKIC8, OPTN, RNF111, MDK, PITRM1, YWHAZ, EIF4A1, PPP2R2A, KRCC1, REG4, CEP76, PSMA4, NXF1, ICAM1, CBY1, SMARCA2, RASSF5, MUTYH, TRIM22, TMEM144, SEC16A, AP1G2, RPL13, HDLBP, IGFBP2, LDLR, ITIH1, HM13, CD200, STAT3, GLMP, HIPK1, TLE1, LRCH4, COX15, ZDHHC4, EPS8L1, ZNF189, SUPT20H, GOLGA8B, EXOSC7, IGSF9, TYMP, STOML2, LYSMD2, MARF1, MFSD2A, ATP6V0B, RIDA, LOC102724971, CYBC1, TMEM59, GRINA, RBBP8, RUBCNL, SNRPB, RAB35, NDUFA3, HIF1A, SLAMF7, KMT5C, PSMB9, HAX1, CERS5, ANXA5, GPBP1, GUK1, NDRG2, DDIT3, SPAG9, GOLGA7, PHF12, ARHGAP5, HLA-DPA1, MOV10, MTMR14, ABI1, RALGDS, EPS8L3, MBD6, DPH3, TNFRSF14, APOBEC3B

Column: 12938_2021_959_MOESM9_ESM.xlsx-A5SS-NBPF14
Genes (203): GAA, ARAP1, NDUFA13, AKR1A1, ARRB2, ARPC1B, PLD3, CD68, LGI4, CPVL, REPS1, MCM7, LYN, BCAP29, MLXIP, SELENBP1, EPS15L1, INO80B, TRIM16, POP5, ENO1, TM4SF1, PSMG1, COL1A2, PABPC4, NR4A1, SERHL2, CASP1, TRIP12, GNS, UBE2L6, GPX3, ZHX3, TMEM254, PPFIBP2, SLC39A13, AIDA, TLE1, GAPDH, CYBC1, SH3GLB2, TM2D3, MAN2A2, SEC11C, PARP9, MCAT, ICAM4, FERMT1, SLC11A2, BACE2, IL18BP, IGSF6, BZW1, TXNDC5, ZC3H11A, CTSC, NCOR2, GNAI2, LY6E, VEGFA, PGM3, INTS4, CD55, IFT52, SUMF2, DHRS9, HNRNPD, ZBTB44, SART3, TMEM176A, YBX3, ARHGEF2, THOC2, CARHSP1, CLN6, IGLL5, LIPA, DDB2, PTPA, CDK11A, NDUFB5, SNF8, WARS1, PHPT1, NAMPT, HNRNPH3, CFB, ANXA3, TMEM50B, SHMT2, SEMA6A, RCN1, IFI6, CD74, PACSIN2, NOMO3, PNP, VDAC1, PPP4R3A, ZNF266, DHFR, DENND3, FUT6, ANXA1, ANXA5, TOP6BL, HM13, POU5F1, CLDND1, SHC1, OS9, TMEM106A, MORF4L2, GMDS, CARS2, CAMK2G, VPS4A, YJEFN3, TMEM243, ABCB8, GMPPA, CNOT12, TRA2A, ANGPTL4, GTF3C1, NPTX2, SULT1A3, GBP1, UBE2D1, APEX1, MAMDC4, TMEM94, RPS12, GNPDA1, TANGO2, MYDGF, CD44, ADSL, SLC25A37, FAM219B, ZDHHC16, ERMARD, DERL3, IRAK4, NF2, SEC13, SDCBP, SDHAF2, P4HB, ATG9A, SORBS3, ARIH2, AKT2, ZBED6, TGFBI, NUDT5, MCFD2, RPAIN, SMARCB1, IMPDH2, TAF6, ASNS, G6PD, RBFOX2, DLGAP4, MYO15B, WBP1, AUP1, NDUFA3, STX16, SERPINA1, NCLN, SUGP2, WDR18, PREB, CTNS, ICAM1, PQBP1, MT1F, GYG1, HAX1, ATF3, ARFGAP3, PSMA6, STARD10, CCT7, BCS1L, PRORP, CDKN2A, SORD, RPN2, TRMT61B, TMEM256, OGFOD2, PTGES2, HDLBP, VPS29, SLC16A3, HNRNPA1, AP1S3, PIH1D1, EIF5B, PIGA

Column: 12938_2021_959_MOESM9_ESM.xlsx-RI-MTOR
Genes (136): ARHGAP9, TMEM259, PTTG1IP, TAPBPL, RAB24, DPP3, MRPS7, ACAD9, IFI30, DIS3, DDX41, RUVBL2, RPAIN, FTSJ1, DDIT3, NEIL1, HDAC7, CNST, KDM2B, RASSF5, SIGLEC11, EXOC3, DGAT1, YIF1B, KLHDC4, SERPINA1, MXD3, GGNBP2, GRK2, RFNG, FLAD1, NUP62, IFRD2, ALDH16A1, DDX24, CIB1, MAGIX, AP1G2, NBEAL2, TRIP6, CEP350, UROD, HLA-F, HACL2, FHIP2B, POLM, CSF3R, PSMA4, GFUS, EIF3B, IL4I1, RASAL3, MRPL32, EMG1, FXYD3, DYNC1I2, P2RX4, XAB2, NELFCD, FGD3, CD74, QSOX1, CIMAP1B, RNF123, NUBP2, LDHB, DALRD3, MLKL, GLYCTK, STAB1, MVD, GORASP1, PICK1, REX1BD, BRAT1, RTEL1, NR4A1, STMN1, LNX1, HLA-A, U2AF1L4, BRF1, LOC102724971, TNFRSF6B, KANK1, PISD, FLII, PHPT1, UBC, SH3BP2, STING1, SFI1, H3-3B, FDXR, DDB2, SELENOM, RASSF7, IDH3G, CIRBP, USF2, HMGCS2, KRTCAP2, CRB3, MYO7B, PILRB, TYMP, RANGRF, NUDT8, COG2, TPM1, PI4KA, SRSF7, OS9, SNRPB, EGFL8, SCO2, RPS6KB2, ABTB1, TIMM17B, STOML2, TAF1D, CXXC1, PIDD1, PROSER3, DHRS1, SLC25A37, RMND5B, EDC4, CRELD1, PEX1, QTRT1, ZNF232, YBX3, ZG16B, CNTROB, PTBP1

Column: 12938_2021_959_MOESM9_ESM.xlsx-SE-RTCA
Genes (677): TPGS2, MPRIP, PITPNB, CTNNAL1, SLC25A37, TESK2, WDR44, RERE, SFXN5, MTCL1, CCNH, BACE2, DNAJA1, IL32, SMARCD1, NUCB2, AGPAT4, MIMS1, RPUSD1, PCLAF, GPX3, FKBP14, ZBTB7B, NR1H3, WIPI2, COA8, PSMB9, SDHAF2, GPR132, FASTKD5, KIF21A, ACTR1A, ZMAT5, MBNL1, AQP3, ZNF160, BBIP1, PNPLA8, TPD52L2, C1R, PTGDS, ANXA4, FHL2, AARS1, TPRA1, TSLIG3A, RNF181, PLAAT3, CIRBP, TM7SF3, TAB1, LIPA, IGFBP6, TRPT1, WWOX, ASTE1, PMF1, ABI1, UBE2V1, NUP37, STAMBP, JOSD2, CERS5, IQCK, MARK3, SLC5A9, NLRC5, FBXO3, CLCF1, CLEC2B, SFXN4, ME1, FBXO28, PPP3CC, FCMR, CD3D, PILRA, VAC14, FYN, PHYKPL, NPLOC4, SLTM, TMC5, APOL3, DOLPP1, COPRS, SOD2, CD44, DAB2, C19orf53, PKM, ELP3, LSR, ELMOD3, TLR10, OAS2, SLC7A6, SLC66A2, FUOM, ABCB6, RIN2, CIMAP1B, HYAL1, TENT2, DYNC2I2, POLR2M, PSME3IP1, SSR2, C6orf89, MAP3K8, NDUFB5, PMP22, TLR2, SRSF3, SECISBP2, HMOX2, MICU2, TGM2, GALNT10, SYTL3, MAPK14, AIFM3, PHF3, EMC4, ST7, TCF12, PRDM4, UPP1, ZNF141, TRIM41, CCL4L1, DGUOK, NCOA4, EIF4E, ARG2, LZTR1, HGSNAT, MYOF, EIF2D, ALG2, MLST8, SRSF2, EML2, MYZAP, BTBD1, NIPA2, KAZALD1, EXOC3L1, ATP5MJ, EIF4A1, NPIPA7, NT5C2, AP1G2, HM13, RUSF1, LZIC, UQCRB, STARD5, PIGN, PI16, RUBCNL, FANCI, STPG1, KIF2A, CARS2, CTSC, NAA38, DIS3L2, SLC35E1, CYP2C19, PLA2G2A, ACAD10, SRP72, BCS1L, STOM, SUMO1, MRPL52, FCGR1A, PTP4A2, HLA-DMB, ATG9A, POMGNT1, GFUS, MGP, ANGPTL2, RDH11, FAM89B, MKRN1, PUS1, LAP3, ZNF341, MACF1, TKFC, ARHGAP17, APOBEC3G, FAM220A, TEX30, ADAM15, STK3, BOK, PTGES3L-AARSD1, LILRB4, HDLBP, DDIT4, WDR45, ACSF2, FIS1, KRABD5, ARIH2, VCF1, TAPT1, RPS24, KLC1, SLC35B2, FBXL12, PDIA6, HMGCS1, UBA6, CIAPIN1, INO80E, HKDC1, DAPP1, NUMB, TPRKB, KTN1, DESI1, GALE, YIF1A, DIABLO, HLA-DMA, RPS25, NDUFA5, TOP6BL, ATG12, PRDX4, NOMO2, MTURN, RBPMS, RINT1, RPS9, AFG2B, DFFA, TIMM17B, ARSL, GTF3C2, TTC7A, ATF3, DCN, MCRS1, HYAL2, DHRSX, ADAM9, KLHL23, RUVBL2, SLC25A33, UBFD1, SORBS1, GALC, PIGH, PLA2G4C, PRKAG1, RHEB, NOVA1, ODC1, CGGBP1, ST6GALNAC1, PTGR2, TNFRSF1A, ZPR1, SPIDR, ISG20, NASP, HERC4, BCKDK, RFXANK, TRAF3, DPP9, NPIPA1, TIMMDC1, TMEM214, IP6K2, ERRFI1, MFSD8, SLC39A11, BKGD, C1GALT1C1, MICAL3, MESD, SULT1A4, CYP20A1, APLP2, ARSA, FKRP, NMI, PARL, TBXAS1, CWC25, TNFRSF25, EHF, THEMIS2, SHMT1, ZNF410, GK, SULT1A3, APH1B, TRAPPC13, SLC6A14, TMEM50A, MTHFSD, FBXO6, RGCC, CAPZA2, CHN2, RSRP1, PHOSPHO2, SARNP, LGI4, SFI1, GPR137B, DMTF1, EPB41L1, DNAJC12, AUP1, C2, CYP2B6, ZNF480, CTSK, DAGLB, VEGFA, PDE4DIP, HINFP, RABL6, ERO1A, CFDP1, NPAS2, SFT2D1, WNK2, UTP18, ATAT1, NDUFB6, NUS1, BRAT1, FAM114A2, FRYL, MROH6, PGM3, AP1G1, WASHC2C, C6orf136, SCFD1, FRMD1, IL17RC, CCM2, SIRPG, ARL16, MAMDC4, PRUNE2, PARP3, FCER1G, TMEM132A, USP36, STX5, SCNN1A, TCIRG1, KCTD13, BANP, FHOD1, GADD45G, TTYH3, RASGRP1, IFNAR1, KRABD1, TGFBI, CLN3, OSBPL9, ERVK3-1, CUL2, SLC25A35, ORMDL1, LUC7L, VOPP1, TTC31, PPOX, TRIM29, MMP19, SRSF7, PARK7, DDX19B, NHERF4, NMRAL1, WBP1, TOR3A, NPEPL1, PMF1-BGLAP, RNF8, SLC20A2, RAB25, VPS29, CYB5A, COPS4, UBA7, ACVR2A, SELENBP1, NPL, ARHGEF11, UBOX5, DMBT1, UCP2, KCTD7, RALGPS2, FAM204A, ITGB1BP1, TUSC2, CCDC183, RABGEF1, PHLPP2, ANXA1, GAPVD1, TMEM129, PEDS1, MRPL33, DEF8, MCFD2, DPYD, MTHFD1, NCOA7, ATOSA, C9, ATXN7L1, PLAUR, EMP3, YIF1B, NCOR2, AKR1A1, HNRNPD, METTL23, DNASE1L3, PHF21A, SGTA, APOBEC3B, HPS5, RGS2, DDX49, PPARA, STAU2, GPATCH1, PIP5K1C, ZNRD2, QDPR, SCPEP1, CD47, EOLA2, ATP6V0B, CASP1, HNRNPF, SAC3D1, PARP8, ABCA5, TRIM25, CD274, DCUN1D4, NUDT9, CTSB, SLC67A1, MAP4, KIAA1217, EBPL, RCN3, HDIP1, CHURC1-FNTB, MKNK1, SDC1, ASRGL1, SERPINA1, RNF166, CCT7, SP110, CAV2, IFIT3, IFI27L1, ANXA5, OSBPL8, COQ2, RASSF7, GMEB2, ZNF140, ILRUN, C1RL, SIL1, HDAC11, NCOA1, ANK3, LYSMD4, BRPF1, EIF3L, CSNK1D, ARMCX4, STK24, ATAD3B, CAST, MAP3K10, AIF1, MYH11, SLU7, SELENOT, APOL1, ITGA1, TRPV2, LRRN2, ACOX3, PRKAB1, PTDSS2, GCOM1, PML, SAR1A, CNOT11, IRF1, WARS1, SHKBP1, NRP1, MYG1, NPB, SHARPIN, PTAFR, CYP2C18, MAGED1, TIRAP, STK26, TNFSF12-TNFSF13, TXNRD1, GLMP, F2R, GNPDA1, SCO2, KRTCAP3, PTK2, DCXR, GALNT3, KLHL24, NR4A1, VAMP7, MYL12A, DESI2, PFKP, TNFSF12, CTSL, LST1, PELO, VWA1, NBEAL2, KYAT3, CALU, IFT22, CD74, DIPK1A, SLC49A4, TRAPPC12, HEXA, GLA, NEIL1, GSTA4, POLR1G, RPAIN, RBFOX2, YWHAZ, HDAC5, LRTOMT, FILIP1L, C2CD5, ZNF76, PSME2, CAPN9, FCGR2A, ASCC1, IRF3, USP40, ANAPC11, FNDC3A, HNRNPH3, HNRNPA3, NDRG2, UQCRH, MRI1, VPS72, XRCC3, ZNF488, ILKAP, CFB, EPB41L2, TPK1, CDK18, MTHFD2, SETD5, PLOD3, BIRC3, HAGH, NFKB1, TUBB2A, MTNAP1, AP3M1, TUBB2B, MZB1, KLHDC8B, SLCO4A1, CREB3L2, STAT3, OGFOD2, PFKFB3, CHD1L, DAG1, AFDN, SSR1, ABHD12, VAV2, DRG1, SLAMF7, TRIM65, SMAP1, CD55, ARL1, PIH1D1, ZFAND4, POLH, U2AF1L4, THAP5, ELAPOR1, DYNLRB1, PFDN5, PPARD, PLIN3, ACADVL, PEDS1-UBE2V1, KDELR2, D2HGDH, MICOS13, EDEM2, ACTG2, STAT1, PDXK, MBD2, INO80B, PPIL6, ZNHIT3, AXIN1, SLC3A2, ARFGAP3, ARHGAP44, RAMP2, CASP5, ACKR2, TIMM23B, ENTPD1, SLC25A32, TYMP, PREB, RNASEK, CRELD2, CD82, IMPA1, SERPING1, MAX, PDZK1IP1, DIP2B, IFT122, PHPT1, RALY, NAXD, CHURC1, PDIA4, CCL4, SRD5A3, GYG1, ITCH, SLC75A1, USO1, MUC1, ARF4

Column: 12938_2021_959_MOESM9_ESM.xlsx-TandemUTR-VAV3
Genes (85): UBE2W, DSP, TMEM165, ADM2, LIPA, MXD4, TM4SF1, MED10, RAB11FIP1, SZRD1, EIF4A1, ZER1, EIF1AX, ADH5, LMAN2L, CCN1, SLC1A1, PDCD11, TMTC3, GIGYF2, SLC6A8, ENPP2, TMEM50A, VPS29, ZNF606, ZFP3, BTG2, PGPEP1, HK2, AP1B1, AKIRIN1, NMT1, SLTM, TXNDC12, ADGRG6, SPRYD4, ZCRB1, YES1, PAG1, NUS1, DAPP1, TRAPPC13, RNF126, TECPR2, APOL2, SDC1, LYRM4, TBC1D23, MCFD2, TRABD, NUB1, PSAP, POLR1B, SNORC, IGFBP7, CLEC2B, FECH, RAB5IF, AHCYL2, FCMR, NIPA1, ALDH1A1, ATG5, SERPINE2, BMP6, P3H2, NR5A2, TRAM2, ZNF518B, FAABTP, SLC9A8, UCHL5, CDHR1, HEPACAM2, IGSF3, RAB1A, BID, PRKCA, SLC6A6, COPZ1, GNG7, TGIF2-RAB5IF, FGL2, GALNT2, RARA

Column: 12938_2021_959_MOESM5_ESM.docx-0-Gene_symbol
Caption: We performed a biological pathway analysis of the gene list with 23**5**  Additional file 5: Table S4. Raw counts of 4 significantly dysregulated splicing factors expression data from the public dataset and the validation experiment RNA-seq (UC versus Control); FC = Foldchange. The splicing events on mRNA are mainly regulated by splicing factors. We collected 404 splicing factors from (PMID: 29617667)
Genes (5): BAG2, HSPA5, ELAVL3, TXNL4A, ZMAT5

Column: 12938_2021_959_MOESM8_ESM.xlsx-A3SS-SARS
Caption: AS-event-related genes were chosen in pathway analysis. These are included in the Additional file **8**  Additional file 8: Table S7. Gene list of significant AS events for KEGG and GO analysis (GSE137344)
Genes (106): LARS1, INTS15, CLMP, COPE, SDF4, CAAP1, DDA1, DDX42, FAM234A, BIRC5, FUS, BAZ1A, CCDC186, KIF3A, NELFE, MS4A1, PSME1, OAT, IFNAR2, SLC35F5, GIGYF2, OLA1, MSANTD2, PHB2, HSP90AB1, RBFOX2, ZDHHC4, U2AF1, EIF1, MORF4L2, TOMM20, RPL30, HDGFL2, RPS15A, ECI2, RPS6KB2, CSDE1, ARRDC1, RPS9, REXO4, ZNF700, PCNP, RPL7A, IDH3G, DUT, AP1B1, TRIM73, ENOSF1, TRIM22, SIGLEC11, HCST, BOD1L1, RPL4, SQSTM1, MPST, PQBP1, HLA-DRA, WDR20, SEC62, GATAD2A, KRTCAP2, SIRT2, NUP62, RSL1D1, CEACAM1, LMNA, PSEN1, KMT2A, TPM1, UBR5, RCAN3, ITGB1, CCDC88A, MUC13, FTH1, ZNG1F, ANP32E, LOC102724971, C19orf33, EIF2S2, PCGF3, NDUFA5, IRAK4, IL4I1, SMAP1, EIF2B2, ITIH1, CLNS1A, TIMM44, RARRES2, ANK3, CD22, NUP88, POR, RAB37, SIRAL1, QRSL1, ANKRD26, AFF1, CHCHD7, ALDH3A2, PRKAG2, SMARCC2, METTL9, ZNF763, UBA6

Column: 12938_2021_959_MOESM8_ESM.xlsx-A5SS-UBE4B
Genes (238): YJEFN3, SLC2A6, ZHX3, FAM86B1, EIF3H, SSUH2, RUFY2, COQ8B, CLU, ENTPD1, AFG3L2, LDHB, PPP2R3C, ATP5F1A, ARL6IP4, CLDN7, ANKRD10, TUBA1C, STAMBP, DYNC1LI2, MRM2, VMO1, NDUFA5, CLPP, TFG, CMAS, SRP9, CCDC88B, APP, ID3, GNPDA1, ANXA4, FARSA, PON2, CLDND1, IQCB1, LIMS2, SSR1, CHMP4A, CSDE1, APH1A, TSC22D1, IL18BP, ZMAT2, TOR1A, AURKAIP1, AAMP, THAP4, SUCLG1, ILF2, EVL, SET, POLQ, DDX17, FBXO10, EXOSC8, STIP1, MPV17, POLDIP2, SLX1B, IRF2, SPR, NAP1L4, EIF2S2, IK, ATP6V1D, NUDC, HVCN1, FXYD6-FXYD2, SEMA6D, MSLN, OS9, SRPRA, IMPDH2, FAM216A, SYNJ2BP-COX16, FCRLA, RPL10, XRN2, PPP1CC, MBD4, RIPOR1, ABHD17A, STMP1, NME1-NME2, RFX2, ARHGEF9, NDUFA13, TSPAN17, PPIA, CCT2, RPL37, AHCY, HSP90AA1, ATF3, CCNC, SNX15, BBS2, ATXN2L, TOX4, GREM1, ASNS, POLM, TMED10, TMEM54, ICAM4, DPH6, SKP1, SULT1A4, NOSIP, RAC1, SDHAF2, RPLP0, ZNF529, RGS5, TMEM138, CAMK1D, COMMD4, TNFRSF18, SUOX, PCK1, BFAR, PTMA, PSIP1, ZSCAN29, MRPS25, TVP23C, M6PR, CYREN, SFSWAP, ECH1, RAB18, PLAC8, STUB1, SIRPG, COX6C, SFXN4, PIK3R2, RPL3, NEDD8-MDP1, MORF4L2, CAPRIN1, RTN4, CLIC1, EIF3M, PABPC1, SERP1, RPS3, DERL3, TM4SF1, RTRAF, RPAIN, ODF2, PRDX5, TBC1D15, SLC25A35, SCARB1, DDAH2, UQCRC1, TMED9, TATDN1, MAEA, OXSR1, TMEM11, CTLA4, CALR, ZMAT1, CLIP1, NME2, CDRT4, SLC31A2, CALM1, MRGBP, MDP1, PTP4A2, AP1S3, RABL2A, CLTA, LYPLA1, SERBP1, RPS16, HNRNPA1, ZNF638, TVP23C-CDRT4, RPUSD3, HSP90AB1, INPP5E, ACTG1, PLEKHJ1, PSME1, MRPL46, TOMM5, CARS1, BOP1, ECHDC2, DYRK1A, CRK, TPM3, DHRS9, SNAPC5, RTN1, TCP1, RPL23A, LMAN2, SHISA5, RAB5IF, UBE2J2, RCN1, SNX2, ZNHIT1, COPS4, TRA2A, FAM177A1, MAD2L1, FXYD6, TMEM107, KATNBL1, SRM, DPP3, ITPRID2, PGAM1, TGIF2-RAB5IF, ICAM1, FOXM1, HM13, ADARB1, SYNJ2BP, FIP1L1, FAM120AOS, MTMR14, BCAS2, LARP7, PKM, HTRA2, PTGDS, INTS15, MYL6B, TM9SF1

Column: 12938_2021_959_MOESM8_ESM.xlsx-RI-APH1A
Genes (69): TMCC2, TLE3, RPL10A, CYB5R1, TPT1, CACTIN, PTPRO, ALDH4A1, RPS6KB2, PQBP1, QSER1, GLG1, LMNA, HMGN1, TMEM54, OVCA2, FGD2, KDM3B, GMPR2, MYL6, TSSC4, JMJD7-PLA2G4B, SMARCE1, HMGN2, KRT222, MAGED1, IDH3G, ADISSP, KLHL21, ACAA2, LPCAT4, RPS16, SALL2, SBNO1, POLR2J3, PYCR1, JMJD7, ATP6V1D, RPL13A, SHE, SLC25A37, SLC75A1, AEN, DPH1, SERPINA1, HMG20B, PIP4K2C, POLR2J2, UNC119, BRIX1, RNF220, PTMA, CAPN1, PDXDC1, SHMT2, PSME4, USP16, ADARB1, PLA2G4B, SAYSD1, CSTPP1, ACTB, EEIG1, SEC31B, AZGP1, KLK12, RPAIN, DDX60, MLX

Column: 12938_2021_959_MOESM8_ESM.xlsx-SE-DPH5
Genes (667): PRPF40A, HSP90AA1, HDAC1, EML4, PCGF5, A4GALT, RBM23, BET1, ZNF721, CCNDBP1, TFDP2, F11R, SMAP1, SSR4, EFCAB14, NAT9, BCLAF1, BOLA2B, DOC2A, DNAAF5, BCL2L15, CANX, CNNM3, GTF2A2, TFAM, CAV2, NSRP1, AKIP1, STOX2, CNOT8, RCAN3, NCOA1, CUZD1, SEZ6L2, DDX52, STX8, MTURN, CD28, COPS4, UTP14C, CCL5, ADGRG6, TMEM62, TTLL5, YPEL3, NDUFS4, PSMB3, COX7A2L, HMGN4, UBE2J2, KANK1, ITGB1, PLAA, PAQR4, SLC38A1, SLC8B1, N4BP2L2, CALCOCO2, TMEM87A, GOLPH3L, RBM25, STIM2, PRKAR2B, PRIMPOL, MARK3, KIAA0319L, NSMCE4A, CTLA4, TIMM23, ARL3, CMC1, DRAM2, FYRD1, SCYL2, BCL2L2-PABPN1, SECISBP2, ABI1, ELF2, KCTD13, BABAM2, DEDD, USP8, CAPN9, SMAGP, DAB2, CMTM7, TTC17, CCDC82, TTC38, NAA15, METTL14, SAE1, HMGA1, DIAPH1, EXOG, CA1, DUSP3, GHITM, RBM26, MTHFD1, CRAT, UBAP2L, RPAIN, KMT2A, SLC16A1, MICAL2, ZHX3, TCEA1, GDPD3, STRBP, RNF157, SETD2, PLAGL1, CPT1B, DYNC1I2, OAT, PUM1, LMO7, FBXO11, HPS5, ZNF814, CSPP1, FMC1-LUC7L2, IST1, CPOX, TCEAL4, FUT8, MTHFS, CIAPIN1, DHDDS, AGPAT3, FOXO1, MAP4K1, YKT6, WDR89, SZRD1, SLBP, GATM, R3HDM1, MAEA, ATP2B1, ZSCAN2, SLC25A17, PSMD10, ODF2L, PDP1, OCIAD1, TLR2, PLA2G2A, CEP57L1, ADAM17, SKAP1, TNFRSF17, CARD16, C18orf21, TULP4, PAFAH2, RBM4B, MAPK3, RHOA, ACP1, RANBP9, MAZ, MADCAM1, UBE2L3, WLS, IRAG2, CHPF2, CIB1, RCBTB2, IMMT, SH3RF2, ENO2, CCT5, CCL4, HMG20B, IL4I1, UBE2D3, PTK2, ZNF696, SURF2, RASSF5, TAF1, RASA1, SLC25A36, RBM5, PEDS1-UBE2V1, NDUFA5, CHCHD7, PCMT1, EIF1, YIPF1, PGGT1B, EHF, ZMYND8, MTM1, DNAL4, SH2B1, RABGAP1L, DIPK2B, ATP2A3, STRADA, CLDN12, PITPNA, SHLD2, EPB41, PDLIM5, STAMBP, DDAH2, CAPZA1, GPR132, XPNPEP1, PITPNC1, DDX46, KEAP1, ACCS, TIMM10B, SORBS2, NUMB, TMEM11, SPATS2L, RFC1, ATP6V0B, DSTYK, SAP18, RPLP0, PGAP1, TGIF2-RAB5IF, PPP3CA, SURF4, NT5C2, TWF2, CDIPT, PTGES3, MATCAP1, PEDS1, FIP1L1, TRAF3, PBRM1, QRICH1, ZNF138, NFYB, ALG13, MYL6, ISCU, CD4, CEP295, PTMA, CAAP1, MRPL33, C1orf54, RETSAT, ARPC2, ALKBH2, NPHP3, YWHAZ, MCFD2, PDLIM2, VMO1, PITHD1, PAK1, CD300A, SCP2, GCC2, TMEM119, GLT8D2, TMEM35A, DHRS9, SMOX, ZNF680, C9, CARD8, MCL1, METTL6, PRDX4, PPP2R3C, CTSB, CLIC1, ACTR10, NUP42, RNF170, ZNF639, CERS6, MMGT1, LRR1, SRRT, ARB2A, SYNC, SRPK1, TMEM161B, EMP3, LRRC23, TENT2, BMERB1, FBXL4, CCNL1, RAB35, IAH1, SFXN4, CDC42SE2, EZH1, NCK2, ST20-MTHFS, CYB5R5, ZNF337, SNX21, UQCRC1, PTEN, CEP55, ITGB1BP1, DHX8, G3BP2, VAT1, TBX6, ZSCAN32, INSIG1, BTBD1, HM13, STK3, WDR33, PON2, VTA1, NPB, TMEM120B, COPE, PPA2, POMGNT2, MKLN1, PRKAB1, TGFBI, PIGV, ACOT7, COPS8, SERPINA1, SCARB1, POSTN, TCEANC2, DELE1, SLC66A3, CHTOP, MGAT1, OAZ2, UBE2K, SNX1, ZBTB44, ZNF326, NEU4, ADNP2, MRPS22, PSAP, DHX30, CPTP, XRN2, SP100, ZSWIM3, JADE2, MTFP1, ST6GALNAC4, RPRD1A, GGT1, DPCD, LIMS2, ELP6, ZNF48, CBY1, STK10, AMPD2, TAC1, ECD, ATE1, PKIB, NCOA7, KIFC1, SLC9A2, IYD, NRF1, TRIM13, CYFIP1, KIF16B, HYCC1, LAMB1, PSMG4, ZNF141, NUP85, SCAF11, CTNNA1, MTMR14, CAMLG, CLEC2D, MDM2, SNX15, TOR1AIP1, SMARCA2, OSBPL8, RPS17, WIPF2, UBE2N, UQCRB, UBA5, IFI27, IFT20, AK2, CD74, COBLL1, NDOR1, SENP5, CXADR, ARL6IP5, UBE2V1, PRDM2, GKAP1, TLCD3B, CLTA, RPS2, AFG3L2, PCGF3, HEG1, RAB5IF, PKIG, METTL23, ANAPC11, ARID4A, MAGT1, ARMCX6, IRF1, SEC14L2, TBC1D5, TMCC1, SUPT16H, TTPAL, AKTIP, EPS8, TRIM2, SPIDR, RAB18, TADA3, SLC20A1, NOP2, FKBP7, ZNF544, USP15, NARS1, CDC123, DMAC2, TLR9, HNRNPAB, PYCR1, PHC2, CDKAL1, ATPAF1, TRNAU1AP, PPP3CB, CROCC, DNAJC7, SOX7, PRDX3, WDR18, ERAP1, PLAAT3, FGGY, COMMD4, NUP62, KCNRG, CD22, NEMF, NDUFS6, NMI, ARIH1, IRF3, ARSD, SAP30BP, C16orf54, IFT43, PGBD2, QKI, CASP1, ORAI3, CDKN3, HSD17B12, RPL10, BAIAP2, APOL3, MRPS2, PPP1R2, TAX1BP3, EXOC3, PARD3, ARMCX2, FCRLA, MTF2, BIRC5, GEMIN6, USP3, CD320, TACC2, ITPKB, C5orf24, AIDA, MACROH2A1, GOLM2, SUN2, WDR53, BCL2A1, CYB5A, ATP6V1E1, RAB2A, SUB1, STK4, TACC1, ANKRD49, WDR77, BIN3, TCF25, DNAJC24, HIRIP3, RNF146, TCF7L2, PIGC, HSPE1, GPHN, PITPNB, APH1A, UBN1, BTN3A1, ZCCHC17, COQ2, HGD, PABPN1, HMGN5, PPM1G, SPTLC1, CLDND1, AKAP11, CD46, ECE1, FAM193B, PPP1R7, DLD, ZNF480, ARHGAP12, OFD1, IMPA1, DEXI, FDFT1, CHP1, DDX3X, TXLNA, PINX1, SERP2, TERF1, NMNAT3, LPAR1, CHKB, CCDC167, ZNF638, DCTN3, SIGLEC1, ATXN7L1, MTMR3, SRPRA, RPUSD3, SLC38A6, NFATC3, ATP6V0E1, ATP1B3, COA1, AP5M1, PGRMC1, SENP6, ZNF573, DERL2, GCNT1, PLAGL2, ANP32E, COPS6, SNRPD3, TMEM167B, NUCB2, TASOR, CCP110, ASF1B, ALG11, SIGLEC11, ZNF652, IL6ST, MKNK1, SACS, POLR2D, DPP9, PLBD1, NMNAT1, USP12, ETFRF1, FAM24B, UBE2V2, PEX11A, TPM3, NOMO3, PGAM1, YAF2, BCAS3, RPS18, CCDC88C, FUT3, GSS, RPL39L, PRRC2C, MRM2, HHLA2, FN1, ABI2, KIF3A, UNC45A, ZNF397, PDE8A, KTN1, FOXP2, CASP8, RPN2, EIF4B, RPS15A, SRSF11, YY1AP1, TSPAN1, ALG5, TTC3, SEC31A, FEZ2, ILF2, NT5C3A, UBAP2, NEDD4L, HSD17B10, NCK1, LRATD1, SLC25A35, MRPL13, CLNS1A, ATXN2L, DYRK2, MORF4L2, LGALS4, RETREG1, RPL3, FCGRT, WDR11, PICALM, EI24, AGPAT5, HPGD, ZNF589, CDK5RAP1, GLCCI1, RAVER2, INTS15, CTSC, ATG16L2, RAB1A, PSMD3, SNX6, UBE2E1, NKIRAS2, FOXO3, SF1, SPARCL1, ENO1, ABT1

Column: 12938_2021_959_MOESM8_ESM.xlsx-TandemUTR-HIPK1
Genes (201): DAPP1, SNAP23, GTF3C2, ITPR3, AGK, TNFAIP1, SUPT5H, IL16, ZNF518A, CCDC97, REXO4, POLD3, TXNDC12, ACP1, MINDY3, TARS3, CHL1, WBP4, HDAC4, RHBDD1, ZBTB44, PSENEN, MRPS17, MYCL, WDCP, NIPSNAP2, GTF2E2, RNF214, DTD2, ZNF639, CHGB, KLHDC10, RAD50, ITGB5, NME4, UBP1, ZNF549, PIP4K2C, HPRT1, CDX2, AHI1, DPH2, SREBF2, EIF2A, GET4, SUFU, ARNT2, PDGFRA, LRP11, ATP6AP2, LIAT1, LANCL1, RAB24, DENND4C, WDR3, UXS1, ERF, WDR89, DUSP4, NXN, FERMT1, XBP1, COPS2, CYB5R1, SLC16A9, PLEKHA3, SLC33A1, HNRNPUL1, LRG1, TGIF2-RAB5IF, ERG28, STS, PAQR4, OSTC, HDAC1, DHFR2, TNKS2, PLEKHM1, ZNF318, PSMD8, TMTC1, RIMS3, SON, RNF38, SUN1, TOR4A, PEX6, AURKA, PRDX3, MXD3, PPP2R2A, EEPD1, PRKRIP1, FBXO8, TMEM158, THSD4, PPM1F, MTSS2, NT5C2, PRKAR2B, ITM2A, MAP1LC3B, SEC14L2, TMEM119, MTNAP1, ALDH5A1, TM2D3, CD36, KIF24, NXT2, CFAP410, OVOL1, SH3KBP1, SMAP1, UBE2W, DHX15, ARLN, TRIM33, MINPP1, UCHL5, RELCH, ARMCX3, HECA, ECHS1, TMEM184B, NUP133, NADK, CD34, ZNF496, PDCD10, EIF4EBP2, LRP10, RAB5IF, ACOX1, CDKN2AIP, EVI2B, VPS33A, WFS1, ICAM1, NAIF1, C1QB, MTMR3, SLC39A11, FOXN2, CYB5R4, UBOX5, EPB41L1, PLEKHG3, MOCS3, CYTIP, COG2, YARS1, CXCR5, TGFA, RAB11FIP1, EIF4A1, PRPF19, PAM, TBP, LIPA, NR5A2, KIF11, ITGAM, TMEM254, BORA, TCTN3, FAM220A, MBNL3, FIP1L1, NOTCH1, LRRC1, ZNF770, TMEM106C, FMR1, SECISBP2L, CHMP4B, MLYCD, NNT, DNALI1, SLC19A1, METTL9, CD276, DHCR24, CD86, UBAP2, POLR2C, PTK2, TCAIM, SNRNP25, TAF12, PPP3R1, KCMF1, PPHLN1, SGSM3, DSTYK, MAP2K6, TYMS, FHIP2A, CSRNP1, HBS1L, PDE5A
